Paper: PMC12480840
Source: Rummagene, which extracts columns of genes from supplementary tables. Genes are given as human symbols even where the study used another organism, and not in the table's order.

Column: 41467_2025_63612_MOESM1_ESM.pdf-1-TNC
Genes (9): ENTPD1, PLIN1, ATXN1, DPP4, NES, VIM, KRT5, KRT8, CD34

Column: 41467_2025_63612_MOESM6_ESM.xlsx-Supp_fig_6c-Unnamed_35
Genes (6): CD34, COL1A1, VIM, MYH10, DPP4, NES
